Paper: PMC11985851
Source: Rummagene, which extracts columns of genes from supplementary tables. Genes are given as human symbols even where the study used another organism, and not in the table's order.

Column: Table1.xlsx-Table_S5-Supp_Table_5_154_sites_with_excess_phosphorylation_in_tumor_cells_logFC_1_p_0_05
Genes (123): ACIN1, ADNP, ADRM1, AFF4, AMPD2, ARAP1, ATRIP, ATRX, BAIAP2, BAZ1B, BCLAF1, BRD1, BRD2, C1orf226, CBX3, CCDC86, CDK1, CDK12, CLCN7, CLIC1, COG5, CTTN, CYBA, DCK, DDX21, DKC1, DNAJC5, DTX3L, EDC3, ENSA, EPN1, ESYT2, FILIP1L, FKBP5, FOSL2, FOXK1, GAPVD1, GPRC5C, HDAC7, HMGA1, HNRNPK, HSPH1, IFT54, INPP5D, IRS2, IWS1, KRI1, KSR1, LARP1, LMNB1, LMO7, LSM14A, LSP1, MACROH2A1, MARCKSL1, MCRIP1, MFAP1, MLXIPL, MPRIP, MSX1, MYBBP1A, MYCBP2, MYH10, MYO18A, NCOA5, NCOR2, NELFE, NOP2, NPM1, OGFR, OSTF1, PABIR2, PAGR1, PAPOLG, PGRMC2, PKP4, POF1B, POLR1D, POLR2A, PPAN, PPP1R12A, PPP1R7, PRKAB2, PRKCQ, PRRC2A, PTPN12, RAD23A, RANBP2, RAVER1, RB1, RBM14, RBM26, RIF1, RIPK2, RSL1D1, S100A11, SF3B1, SH3BP4, SLC25A46, SRFBP1, SRRM2, SRRT, ST13, STIM1, SYNPO2, TAGLN2, TBC1D4, TBC1D5, TNS3, TOMM20, TOMM22, TP53BP2, TRIM56, UFD1, USP42, VCAN, VIM, WWC3, XRCC4, XRN2, ZC3H11A, ZC3H13, ZNF579
